Paper: PMC12030030
Source: Rummagene, which extracts columns of genes from supplementary tables. Genes are given as human symbols even where the study used another organism, and not in the table's order.

Column: pharmaceuticals-18-00531.nxml-Table_4-Gene
Genes (7): ABCC1, CASP3, CD9, CREB1, PTEN, SERPINE1, TP53
